Source: Rummagene, which extracts columns of genes from supplementary tables. Genes are given as human symbols even where the study used another organism, and not in the table's order.

Genes (10): CCL2, CCL22, CCL23, CCR1, CCR2, CCR5, CXCL14, CXCL8, CXCR2, CXCR4
Column: 432_2021_3885_MOESM1_ESM.docx-1-Marker
Caption: Supplementary file1 (DOCX 3504 kb)

Paper: PMC8930900
